Paper: PMC10746608 (part 3 of 37)
Source: Rummagene, which extracts columns of genes from supplementary tables. Genes are given as human symbols even where the study used another organism, and not in the table's order.

Column: 427_2023_709_MOESM4_ESM.xlsx-KLF4_Targets_Enrichment-Unnamed_9
Caption: goal, we first performed enrichment analyses on the lists of the known targets of **4**  Supplemental data file 4. GO analyses of TFs KLF4, MITF, NR3C1, and SOX2. (XLSX 2673 kb)
Genes (289): ABL1, ABL2, ACTG1, ADCY7, AGO2, AIP, AMBRA1, AMH, ANAPC11, ANAPC5, AP1G1, AP2A1, APH1A, ARHGAP1, ARHGAP12, ARHGAP35, ARHGAP39, ARHGDIA, ARHGDIG, ARID3A, ARNT, ATG13, ATP2A3, AURKB, BAD, BRD1, CAPN1, CAPN5, CAPNS1, CASP9, CBL, CBLC, CBLL1, CCNB1, CCND1, CCND2, CCNE1, CCP110, CD151, CDC16, CDC20, CDC27, CDC42, CDC7, CDC73, CDH5, CDKN2A, CELSR1, CENPA, CFL1, CHCHD2, CHEK1, CHP1, CIT, CITED2, CLTB, CLTC, CNOT10, COQ9, COX5A, CPSF1, CRIPTO, CRKL, CSRP2, CTBP2, DCTN4, DEPDC1B, DGUOK, DKK1, DLL1, DLL4, DNAJB1, DNMT3B, DOCK1, DPYSL2, DTX4, E2F1, E2F4, EIF2S1, EIF2S2, EIF4H, ELL, ENO3, ETS2, EZR, FBXO6, FGF8, FNBP1L, FOS, FOXO3, FOXQ1, FRAT1, FZD10, GATA2, GATA4, GGA3, GJA1, GLE1, GMNN, GNA11, GOLGA2, H2AC14, H2AC6, H3C1, HABP4, HAUS8, HEXB, HEY2, HMGA1, HNRNPH1, HOXC13, HSPA13, HSPA2, HSPB1, HSPD1, ID2, IFT25, IGF1R, JUNB, KCNH8, KIF1C, KIF5C, KIT, KLF4, KRAS, LAMC2, LEF1, LEFTY2, LGALS3, LMNB1, LONP2, MAP1LC3B, MAP3K4, MAPK7, MAPK9, MCM10, MIB2, MPZ, MRPL13, MRPL18, MRPL40, MRPS10, MSI1, MTDH, MTF2, MTMR4, MYB, MYC, MYL12A, NCAM1, NCAPH, NCBP2, NCOR2, NDC1, NDRG1, NEFL, NELFB, NEUROD1, NFATC1, NFIA, NKX6-1, NODAL, NOTCH1, NOTCH4, NPHS1, NR5A1, NRAS, NREP, NTN1, NUP133, NUP160, NUP62, PABPN1, PARD6A, PARP1, PCF11, PDCD5, PHAX, PHC1, PIDD1, PIK3CB, PIK3R1, PIP4K2A, PLD2, PPP1CB, PPP1CC, PPP2CA, PPP2CB, PPP2R1A, PRKAB1, PRKACA, PRKAG1, PRKX, PSEN1, PSEN2, PSIP1, PSMD2, PTEN, PTP4A1, PXN, RAC1, RANGAP1, RAP1B, RAPGEF1, RB1CC1, RBBP4, RELN, REV1, RFNG, RGS2, RPA1, RPL12, RPL31, RPL7, RPL8, RPS14, RPS2, RPS6KA1, RPS6KA2, RPS6KA3, RPS6KA5, RPTOR, SALL4, SIX3, SIX6, SLC2A3, SMAD7, SMG7, SMYD2, SNRNP70, SNRPD3, SOX17, SOX2, SPINT2, SPRED1, SPRED2, SQLE, SRC, SRP54, SRRM1, SRSF1, STK24, STRADB, STRN, SUMO2, SUPT7L, TBC1D10C, TBCD, TBK1, TBX20, TCF21, TFDP2, THBS1, THBS2, TIAM1, TIMM21, TMOD3, TOMM20, TOMM22, TP53, TRH, TRIM28, TRRAP, TUBA1A, TUBA1C, TUBB2B, TUBB3, TXNL4A, TYMP, U2AF1, UACA, UBA52, UBB, UBC, UBE2D1, ULK1, USPL1, VPS37A, WDR83, WIPF2, WNT6, XPO1, XRN2, YWHAB, YWHAG, YWHAQ, YWHAZ, ZIC3, ZWINT

Column: 427_2023_709_MOESM4_ESM.xlsx-KLF4_Targets_Enrichment-Unnamed_10
Caption: goal, we first performed enrichment analyses on the lists of the known targets of **4**  Supplemental data file 4. GO analyses of TFs KLF4, MITF, NR3C1, and SOX2. (XLSX 2673 kb)
Genes (282): ABL1, ACTG1, ACTN1, ACVR1B, ADCY4, ADCY7, ADIPOR1, ADORA1, AGPAT2, AIFM1, ALYREF, AMBRA1, AMH, AP2A1, AP2B1, APH1A, ARHGAP1, ARHGAP39, ARHGDIA, ARNT, ATIC, ATP2A3, AURKB, BARX2, BBS9, BCL2L11, BCS1L, BRIP1, BST2, CALM1, CAPN1, CAPN2, CASP6, CASP9, CBL, CBLC, CCNA2, CCNB1, CCND1, CCND2, CCNE1, CCP110, CCT6A, CCT7, CD80, CDC20, CDC27, CDC42, CDH5, CDK1, CDK2, CDK5, CENPA, CFL1, CHEK1, CIT, CKS1B, CRIPTO, CRKL, CTNNB1, CXCL14, CXCR4, CXXC4, DAB1, DEAF1, DKK1, DLL1, DLL4, DLX5, DNAJB1, DNMT3B, DRAM1, E2F1, EEA1, EFNA5, EIF2A, EIF2S1, ENO1, EPHB4, EPS15, ERBB2, ESRP1, ETS2, FBXO6, FGF3, FGF8, FNBP1L, FOS, FOXO3, FRAT1, FRAT2, FXR1, FZR1, GADD45G, GATA4, GJA1, GLE1, GLI3, GOLGA2, H2AC4, H3C8, HDC, HEY2, HNRNPU, HOXC13, HOXD11, HSP90AA1, HSPB1, HSPB8, HSPD1, IFNAR2, IGF1R, IQGAP3, ITPR3, KAT2B, KIF1B, KIF21B, KLF4, KPNA1, LAMC2, LGALS3, LMBR1, LONP2, LRAT, LRP6, MAP1LC3B, MAP2, MAP2K3, MAP3K1, MAPK7, MAPK9, MCM10, MDK, MND1, MRPL13, MSI2, MTMR14, MTMR4, MVB12A, MYB, MYBL2, MYC, NCBP2, NCK1, NCK2, NCOR2, NEDD8, NEURL1B, NFATC4, NOP2, NOTCH4, NPC2, NR2E1, NRAS, NTN1, NUF2, NUP133, NUP160, NUP188, NUP62, ORC5, ORC6, PAK6, PARD6A, PARK7, PCBP1, PCF11, PDE8A, PDK1, PIK3CB, PIK3R1, PIP4K2A, PIP4K2B, PLD2, PMEPA1, PML, POLR3B, PPP1CB, PPP1CC, PPP2CA, PPP2CB, PPP2R1A, PRDX3, PRKACA, PRKAG1, PRKCH, PSEN1, PSEN2, PSIP1, PSMD2, PTBP1, PTEN, PTGES3, PTPRJ, PYCARD, RAB35, RAC3, RANGAP1, RAP1B, RASSF1, RB1CC1, RBBP4, RBBP8, RBPJ, REV3L, RFC4, RNF2, RNMT, RPL36A, RPL7, RPL7A, RPL8, RPS11, RPS14, RPS15, RPS2, RPS6KA1, RPS6KA2, RPS6KA3, RPS6KA5, RPTOR, RTN4, SEC13, SERP1, SERTAD1, SFN, SHH, SIN3B, SKA2, SKI, SKP2, SLC1A5, SLC38A9, SMC2, SNAPC2, SNRNP70, SNRPD3, SNRPN, SOCS2, SOX17, SOX2, SPINT2, SPP1, SPRED1, SPTAN1, STK38, TBK1, TBL1X, TBX20, TCP1, TERF1, TERT, THBS1, TLN1, TONSL, TP53, TRIM28, TTF2, TUBA1A, TUBA1B, TUBA1C, TUBA3C, TUBB4B, TXNL4A, U2AF1, UBA52, UBB, UBC, UBE3B, USP30, VPS37B, WIPF2, WNT4, WNT6, WT1, XPO1, YWHAH, YWHAQ, YWHAZ, ZDHHC5, ZFP36, ZFP36L1

Column: 427_2023_709_MOESM4_ESM.xlsx-KLF4_Targets_Enrichment-Unnamed_11
Caption: goal, we first performed enrichment analyses on the lists of the known targets of **4**  Supplemental data file 4. GO analyses of TFs KLF4, MITF, NR3C1, and SOX2. (XLSX 2673 kb)
Genes (269): ACADM, ACIN1, ACTB, ACTG1, ACTN1, ADCY3, ADRB2, AGFG1, ALYREF, ANAPC11, AP2M1, AP2S1, APH1A, ARHGAP30, ARHGAP35, ARHGAP39, ASCL1, ATAD2, ATG14, AURKB, BCL2L11, BMP4, C1QBP, CASP6, CASP9, CBL, CBX4, CCNA2, CCNB1, CCND1, CCND2, CCNE1, CCT4, CCT7, CDC16, CDC20, CDC27, CDC42, CDH3, CDH8, CDK2, CDK4, CDK5, CDKL2, CFC1, CFL1, CHCHD4, CHCHD7, CHEK1, CHMP1B, CHMP2A, CKS1B, COQ7, CPSF3, CRKL, CRYBA4, CTNNA1, CTNNB1, CXCL14, DLL4, DNAJB1, DPYSL2, DTX4, DUSP10, E2F1, E2F4, E2F7, EEF1B2, EFNA5, EIF1, EIF4B, ENO1, FBXO6, FGF8, FKBP1A, FOXO3, FRAT1, FYN, FZD10, GABARAPL2, GATA3, GATA4, GIT1, GJA1, GLE1, GLI1, GNA13, H1-3, H4C1, HES1, HEY2, HNRNPF, HOXC13, HOXD11, HSPA2, HSPA4L, ICAM1, IGF1R, ING1, INHBB, IQGAP1, IRAK2, JAK2, KAT2A, KIF21B, KIF5A, KIF5C, LEFTY2, LPCAT1, LRP6, LRRFIP2, MAGI1, MAP1LC3B, MAPK9, MEF2A, MEF2D, MRPL40, MTA2, MVB12A, MYB, MYBL2, MYC, NANOG, NCBP2, NCK2, NCOR1, NCOR2, NDC1, NEFM, NEK2, NEURL1B, NKX2-5, NLRP3, NOTCH4, NR2E1, NR4A2, NR5A1, NRAS, NSDHL, NUP160, NUP50, NUP62, ORC5, PARD6A, PARD6B, PCF11, PDK1, PHAX, PHLDA2, PIDD1, PIK3CB, PIK3R1, PIM1, PIP4K2B, PIP5K1C, PITX2, PLA2G6, PMAIP1, PMEPA1, POLA2, POLR1A, POLR1D, PORCN, POU5F1, PPIA, PPM1A, PPP1CB, PPP1CC, PPP2CA, PPP2CB, PPP2R1A, PRDM1, PRDX2, PRKAB1, PRKAB2, PRKACA, PRKCH, PRKG2, PRMT2, PSEN1, PSEN2, PSIP1, PSMD2, PTPN21, PXN, PYGL, RAC1, RAC3, RAP1B, RASSF1, RBBP4, RBPJ, RCC1, RFNG, RGS2, RND2, RNF7, RPL18A, RPL7, RPL7A, RPL8, RPS11, RPS14, RPS15, RPS6KA1, RPS6KA2, RPS6KA3, RPS6KA5, RTN4, RUNX1, RXRA, SEC13, SKA2, SKI, SKP2, SLC5A5, SMARCAD1, SMYD4, SNAP29, SNAPC2, SNAPC3, SNRNP70, SNRPN, SOCS3, SOX17, SOX2, SPP1, SPRED1, SPRED2, SPTAN1, SPTBN1, TBC1D7, TBK1, TBP, TBX2, TBXT, TIAM1, TK2, TOMM20, TOMM22, TOMM7, TP53, TPGS2, TRA2B, TRIM27, TRIM28, TRIM35, TUBA1A, TUBA1B, TUBA1C, TUBA3C, TUBA4A, TUBB2A, TXNL4A, UBA52, UBB, UBC, UBXN4, UCHL5, USP30, USP8, UXT, WNT11, WNT4, XPO1, XRN2, YWHAH, YWHAQ, ZDHHC5

Column: 427_2023_709_MOESM4_ESM.xlsx-KLF4_Targets_Enrichment-Unnamed_12
Caption: goal, we first performed enrichment analyses on the lists of the known targets of **4**  Supplemental data file 4. GO analyses of TFs KLF4, MITF, NR3C1, and SOX2. (XLSX 2673 kb)
Genes (281): ABL1, ACADM, ACTB, ACTN1, ADAM17, ADIPOR2, ADSL, AIP, ALYREF, AMH, ANAPC11, ANAPC2, APH1A, APOC1, ARHGAP35, ARHGDIA, ATG101, ATG5, ATG7, ATP1B3, BAG4, BAIAP2L1, BCL2L11, CAPN1, CAPN2, CAPNS1, CASP9, CBL, CBX8, CCNB1, CCND1, CCND2, CCT3, CCT4, CCT7, CDC20, CDC27, CDC42, CDH5, CDK1, CDK2, CDK4, CERS1, CFL1, CHCHD2, CHEK1, CHMP2A, CHMP3, CHP1, CKS1B, CNOT7, COL4A6, COQ5, CRKL, CRYBA4, CSNK2A2, CSRP1, CTNNB1, CTSW, CX3CL1, CXCR4, DEPDC1B, DLL1, DLL4, DUSP6, DVL2, DYNLL1, E2F1, E2F4, E2F5, E2F8, EEA1, EEF1B2, EEF2K, EFNB2, EIF4B, ENO1, ENO3, EPHA4, EPHB3, EPN1, ETS2, EVA1A, FBXL3, FBXO2, FGF3, FGF8, FNBP1L, FOXO3, FRAT2, FTH1, GABARAPL2, GAMT, GFER, GFRA1, GJA1, GLE1, GLI3, GNA11, GNA13, GOLGA2, GRIN2A, GSC, H3C10, H3C4, H3C8, HOXA1, HOXC13, HSP90AA1, HSPA2, ICAM1, IFNAR2, IGF1R, ING1, INPPL1, ITPK1, ITPR3, JAK2, JAK3, JAM2, JARID2, JUNB, KLF10, KNTC1, LDHA, LFNG, LMAN1, LONP2, MAGT1, MAP1B, MAP2K3, MAPK7, MAPK9, MEF2D, MFN2, MIS18BP1, MSH6, MSI2, MYBL2, MYC, MYL12A, NCBP2, NCK1, NCK2, NCOR1, NDC1, NEK2, NELFB, NEURL1B, NFIB, NOCT, NODAL, NRAS, NUF2, NUP133, NUP160, NUP50, NUP62, NXF1, ORC6, PCBP1, PCMT1, PGM1, PIK3CB, PIK3R1, PIP4K2B, PIP5K1B, PITX2, PKP1, PLD3, POLB, POLR2A, POLR2D, POLR2E, PPM1A, PPP1CA, PPP1CB, PPP1CC, PPP2CA, PPP2CB, PPP2R1A, PRDX1, PRDX5, PRKAB2, PRKACA, PRKCI, PROX1, PSD4, PSMD2, PTK2B, PTPRA, RAB8A, RAC1, RAC3, RAD51C, RALGDS, RAP1B, RASSF1, RASSF5, RBBP4, RBBP8, RBPJ, RCC1, RHEB, RHOG, RMI1, RNF4, RPA3, RPL18A, RPL7, RPL7A, RPL8, RPRM, RPS14, RPS15, RPS19, RPS25, RPS6KA1, RPS6KA2, RPS6KA3, RPS6KA5, RPS9, RPTOR, RXRA, RYBP, SALL1, SAP18, SCD, SEC13, SESN3, SFN, SGO1, SH3GL2, SHH, SKA2, SLIT2, SNRNP70, SNRPD3, SOCS3, SOX2, SOX9, SPRED1, SPRY2, SPTAN1, SRGAP2, SRRM1, SRSF1, STK38, TBC1D10B, TBC1D10C, TBK1, TBL1X, TERT, THBS1, THBS3, THUMPD1, TIAM1, TK1, TRA2A, TRIM27, TRIM28, TRMT112, TUBA1B, TUBA1C, TUBA3C, TUBB2A, TUBB3, UBA52, UBAP1, UBB, UBC, UBE2Z, USP1, WNT6, XPO1, YEATS4, YWHAQ, ZFP36L2, ZIC1, ZIC2, ZIC3

Column: 427_2023_709_MOESM4_ESM.xlsx-KLF4_Targets_Enrichment-Unnamed_13
Caption: goal, we first performed enrichment analyses on the lists of the known targets of **4**  Supplemental data file 4. GO analyses of TFs KLF4, MITF, NR3C1, and SOX2. (XLSX 2673 kb)
Genes (289): ABCD1, ABI1, ABL1, ABL2, ACIN1, ACOT7, ACTB, ACTG1, ACTN4, ADAM17, ADCY7, ADORA1, AMH, ANAPC5, AP2M1, AP2S1, APH1A, ARHGAP35, ARHGDIA, ARNT, ASCL1, ATG5, ATRIP, BAIAP2L1, BAK1, BCL2L11, BMP2, BMP4, BUD31, C1QBP, CALM3, CAPN1, CAPN2, CASP6, CASP9, CBL, CBX2, CCND1, CCND2, CCNE2, CCT3, CCT4, CCT6A, CDC20, CDC27, CDC42, CDH5, CDK1, CDK2, CDK4, CENPF, CENPH, CFL1, CHEK1, CHMP7, CKS1B, CLDN4, COL4A6, CPSF3, CSNK2A1, CSNK2A2, CTNNB1, CYP1B1, DBF4, DKK1, DNAJB1, DPYSL2, DTX4, DUSP7, E2F1, E2F5, E2F7, EEF1A1, EFNB2, EIF1AX, EPHB4, EPRS1, ERBB2, EVA1A, EZH1, FADS1, FBXO5, FBXO6, FBXW4, FGF3, FGF8, FKBP4, FKBP9, FNBP1L, FOXO3, FRAT1, FRAT2, FTH1, FYN, FZR1, GABARAP, GABARAPL2, GATA3, GFRA2, GIT1, GJA1, GSC, H2AC14, H2AC7, H3C1, H3C11, HBP1, HNRNPA1, HNRNPC, HOXA1, HOXA11, HS6ST1, HSP90AA1, HSPA13, HSPD1, IFNAR2, IFT57, INPP5K, IQGAP1, IRAK3, ITGA3, ITPK1, JAK2, KAT2B, KIF5C, KIF9, KLF6, KNTC1, LDLRAP1, LEFTY2, LFNG, LIN28A, LMAN1, MAGI1, MAP2K3, MAPK7, MAPK9, MARK4, MED1, MEF2A, MEF2D, METTL3, MOBP, MPZ, MSH2, MSMO1, MYB, MYBL2, MYC, NANOS3, NCBP2, NCK2, NCOR1, NCOR2, NDC1, NDEL1, NECTIN3, NEK2, NELFB, NEURL1, NINL, NKX2-2, NODAL, NRAS, NRTN, NUF2, NUP160, NUP50, NUP62, NXF1, PARD6A, PARD6B, PDGFRA, PIK3CB, PIK3R1, PIP5K1B, PITX2, PKP1, PLD2, PMEPA1, PODXL, POLB, POLD1, POLR2E, PPP1CB, PPP1CC, PPP2CA, PPP2CB, PPP2R1A, PRKAB2, PRKACA, PSMD2, PTEN, PTK2B, PTMS, PYCARD, RAB23, RAB8B, RAC1, RAC3, RACGAP1, RAP1B, RB1CC1, RBBP4, RBPJ, RICTOR, RIPK1, RPL18A, RPL7, RPL7A, RPL8, RPLP2, RPS14, RPS15, RPS19, RPS28, RPS6KA1, RPS6KA2, RPS6KA3, RPS6KA5, RPS9, RPTOR, RRAGA, RXRA, SAMM50, SCRIB, SEC13, SEC61A1, SESN3, SFN, SGO2, SH3GL1, SH3GLB1, SIN3B, SKP2, SMAD2, SMAD7, SNAP29, SNAPC3, SNRPD3, SNX1, SOX17, SOX18, SPRED2, SPRY1, SPTBN1, SREBF1, SRGAP2, SSR2, STMN1, STRADA, SUMO2, SUZ12, TBC1D13, TBL1XR1, TBP, TBX1, TBX3, TCP1, TFDP2, TGIF1, THBS1, TK2, TMPO, TMSB4X, TOMM22, TOMM6, TP53, TPR, TRIM25, TRIM28, TRMT112, TUBA1A, TUBA1B, TUBB3, TXNL4A, U2AF1, UBA52, UBAP1, UBB, ULK1, UPP1, USP2, USP30, XPO1, YWHAG, YWHAQ, ZDHHC3, ZIC2

Column: 427_2023_709_MOESM4_ESM.xlsx-KLF4_Targets_Enrichment-Unnamed_14
Caption: goal, we first performed enrichment analyses on the lists of the known targets of **4**  Supplemental data file 4. GO analyses of TFs KLF4, MITF, NR3C1, and SOX2. (XLSX 2673 kb)
Genes (290): ABCC4, ABL1, ACP5, ACTB, ACTG1, ADSS2, AKAP1, AKT1S1, ANAPC11, ANAPC5, ANXA11, AP2M1, AP2S1, APAF1, APH1A, APOE, ARHGAP35, ARHGDIA, ATG5, ATG9B, ATP1B1, ATP1B3, BAG1, BAIAP2L1, BAK1, BCAR1, BCL2L11, CAPN1, CAPN2, CAPN5, CARM1, CASP6, CASP9, CCNB1, CCND1, CCND2, CCNE1, CCT3, CCT7, CDC20, CDC27, CDC42, CDH3, CDK4, CENPF, CFL1, CHCHD7, CHEK1, CHMP1B, CHMP2A, CHMP7, COL2A1, COL4A2, CPSF1, CPT1A, CRKL, CSK, CSNK2A2, CTNNA1, CTNNB1, CXCL16, DLL1, DNAJB1, DNER, DNMT3B, DPPA4, DPYSL2, DSG2, DVL2, E2F1, E2F4, E2F5, EEF2K, EFNA1, EGR1, EIF1AX, EPB41L1, EPHB3, EPHB4, EPS15, EPS15L1, ERBB2, FANCI, FBXL3, FBXO2, FBXO5, FBXW4, FGF8, FKBP4, FLRT2, FOXH1, FOXO3, FOXQ1, FRAT1, FYN, GABARAP, GABARAPL2, GBX2, GCLC, GDNF, GET4, GFRA4, GIT1, GJA1, GRIA3, GTF2F1, H2AC6, H2AC7, H2AX, H3C10, H3C2, HCK, HEY2, HLA-G, HNRNPA1, HSP90AA1, HSPA1A, HSPA1B, HSPD1, IGF1R, IL4R, INCENP, JAK2, JARID2, JUN, KCNH2, KDM6B, KIF5A, KIF9, KIFC3, KLF10, KNTC1, KPNA1, LAMB2, LFNG, LGALS3, LIN52, LRP6, MAP1B, MAP2K3, MAP3K4, MAPK9, MED1, MEF2A, METTL3, MFN2, MIS18BP1, MPZ, MYB, MYBL1, MYBL2, MYC, NCAM1, NCK1, NCK2, NDEL1, NDN, NELFB, NEURL1B, NINL, NOP56, NPPB, NR5A1, NRAS, NUP133, NUP160, NUP43, NUP50, NUP62, NXF1, PAK4, PARD6A, PDGFRA, PFDN2, PFN1, PHLDA2, PHLDA3, PIDD1, PIK3CB, PIK3R1, PIP4K2A, PIP5K1C, PITX2, PKN2, PLD2, PMAIP1, PMEPA1, POLD1, POLE, POLR3D, PPIA, PPP1CB, PPP1CC, PPP2CA, PPP2R1A, PRKAB2, PRKACA, PSMD2, RAB8A, RAC1, RAC3, RAD51C, RAPGEF1, RCAN1, RCC1, RICTOR, RIPK1, RPL18A, RPL21, RPL38, RPL7A, RPL8, RPLP2, RPS14, RPS15, RPS15A, RPS18, RPS19, RPS6KA1, RPS6KA2, RPS6KA3, RPS6KA5, RPS8, RPTOR, RXRA, SALL4, SAMM50, SAP18, SCO1, SEC13, SFN, SHH, SKP2, SMAD2, SNIP1, SNRPD3, SNRPN, SOX1, SOX9, SPRED1, SREBF1, SRRM1, STIP1, STMN1, STRADB, TACC3, TBC1D24, TBK1, TBL1X, TCP1, TERT, TFDP2, TGIF1, TIGAR, TK1, TLE4, TLN1, TMSB4X, TOMM22, TPR, TRA2B, TRAF6, TRMT112, TSEN54, TUBA1A, TUBA3C, TUBB3, TXNL4A, UBA52, UBB, UBC, UBE4B, USP2, VPS37C, WDR91, WEE1, WNT1, WNT11, WNT4, XPO1, XPO5, YWHAG, YWHAH, YWHAQ, ZCRB1, ZDHHC3, ZEB2, ZFP36, ZFYVE28, ZIC3

Column: 427_2023_709_MOESM4_ESM.xlsx-KLF4_Targets_Enrichment-Unnamed_15
Caption: goal, we first performed enrichment analyses on the lists of the known targets of **4**  Supplemental data file 4. GO analyses of TFs KLF4, MITF, NR3C1, and SOX2. (XLSX 2673 kb)
Genes (304): ABL1, ACOT8, ACTG1, ACTN1, ACTN4, ADAM17, ADCY7, ADSL, ANAPC2, ANAPC7, ANKFY1, AP2M1, APH1A, ATG5, ATG9B, BAG1, BAK1, BARD1, BCL2L11, C1QBP, CACNB1, CALM1, CALM3, CAPNS1, CAPZA2, CASP6, CASP9, CBL, CCNB1, CCND1, CCND2, CCNE1, CCNE2, CCT7, CDC20, CDC27, CDC42, CDH5, CDK1, CDK4, CDK5RAP2, CDKN2C, CFL1, CHCHD4, CHEK1, CHMP5, CHMP7, CHRNB4, CLDN3, COG8, COL4A1, COL4A2, CPT1A, CREB3, CRKL, CSNK2A1, CSNK2A2, CTNNA1, CTNNB1, CX3CL1, DGKZ, DLL4, DNER, DSG2, DUSP10, DYNC1H1, E2F1, E2F4, E2F5, E2F8, EGR1, EIF4H, EIF5, EPN1, ERBB2, EZR, FBXO5, FBXW4, FCHO1, FGF8, FKBP1A, FKBP9, FOXD3, FUS, FYN, GABARAPL2, GAMT, GGA3, GIT1, GJA1, GPX1, GRPEL2, GTF2F1, GTF2F2, H1-3, H2AC4, H2AC7, H3C11, H3C3, HAND2, HEY2, HNRNPA1, HOXA1, HSPA1A, HSPA1B, HYAL1, IGF1R, IGF2BP1, IL4R, ING2, IRAK2, ITGA2, ITGA3, JAK3, JUN, JUNB, KCNH2, KCNH7, KLF11, KNTC1, KRAS, LDLRAP1, LEFTY2, LHX1, LIN28A, LMX1A, LRAT, MAGI1, MAP2K3, MAP2K7, MAPK7, MAPK9, MAPT, MARK2, MEF2A, MRPL1, MSH4, MTA2, MYB, MYBL2, MYC, NCBP2, NCK1, NCK2, NCOR1, NDC1, NECTIN2, NEFL, NEK2, NFATC3, NOP56, NRAS, NUCLEOLIN, NUP133, NUP43, NUP50, NUP62, NUP88, NXF1, OIP5, ORC6, PARD6A, PARP1, PAX3, PDCD10, PDGFRA, PDK1, PFDN2, PIP4K2A, PKN2, PLEKHG3, PLK3, PMAIP1, PMEPA1, PMVK, POLE, POLR2A, POLR2D, POLR2E, POLR2I, PORCN, PPP1CC, PPP2CA, PPP2CB, PPP2R1A, PRDX1, PRKAB1, PRKACA, PRKAR1B, PRKCH, PRLR, PRMT2, PRPF4, PSD4, PSEN1, PSMD2, PYCARD, RAB8A, RAB8B, RAC1, RAC3, RACGAP1, RAD51C, RALBP1, RAPGEF1, RASSF5, RBMX, RCC1, RHEB, RIGI, RIOK2, RNF2, RPA3, RPL18A, RPL37, RPL38, RPL7, RPL7A, RPLP2, RPP38, RPS11, RPS14, RPS15, RPS15A, RPS18, RPS19, RPS5, RPS6KA1, RPS6KA2, RPS8, RPTOR, RXRA, SALL1, SAP18, SDHC, SEC13, SESN3, SFN, SGO1, SH3GL2, SHH, SKP2, SLC7A5, SMAD2, SMARCC1, SMPD3, SNAP29, SOS1, SOX15, SOX17, SOX2, SOX9, SPHK1, SREBF1, SRGAP2, SRRM1, SSR2, STAG1, STAT6, STK38, STMN1, TBC1D10C, TBK1, TBL1XR1, TEAD2, TERT, TFB2M, TFDP2, TGFB2, TGIF1, TIAM1, TLE2, TLE5, TMPO, TOP3A, TP53, TPR, TRAF6, TRIM24, TRIM25, TSC22D1, TUBA1A, TXNL4A, UBA52, UBB, UBC, ULK1, USP30, VPS37A, WASF2, WDR91, WNT1, WNT11, WNT3, XPO1, YKT6, YOD1, YWHAG, YWHAH, YWHAQ, ZFP36, ZIC3, ZMIZ1, ZNF12

Column: 427_2023_709_MOESM4_ESM.xlsx-KLF4_Targets_Enrichment-Unnamed_16
Caption: goal, we first performed enrichment analyses on the lists of the known targets of **4**  Supplemental data file 4. GO analyses of TFs KLF4, MITF, NR3C1, and SOX2. (XLSX 2673 kb)
Genes (285): ABL1, ABL2, ACTN3, ADAM17, ADCY7, AKT1S1, ALYREF, ANAPC2, ANAPC7, AP2M1, APAF1, APH1A, ARHGAP35, ARHGDIA, ARHGEF2, ARID1A, ATG14, ATG7, ATRIP, BAK1, BCL3, CAPN1, CAPN2, CAPNS1, CARM1, CASP9, CC2D1B, CCND1, CCND2, CCNE1, CCT4, CCT7, CDC27, CDC42, CDH5, CDK1, CDK2, CDK4, CDK5RAP2, CDKN2A, CHCHD2, CHCHD4, CHEK1, CHMP3, CHMP5, CHP1, CLIC1, COL2A1, COL4A2, COL6A2, COX14, CPT1A, CRKL, CSNK2A1, CSNK2A2, CTNNA1, CTNNB1, DACT2, DAPK2, DNAJA2, DNAJB1, DNAJC19, DNMT3B, DPYSL4, DUSP10, DUT, E2F1, E2F4, E2F5, EFNA3, EFNB2, EGR1, EGR3, EIF3I, EN1, ERBB2, FARP2, FBXO6, FGF8, FN1, FNBP1, FOS, FUS, FYN, FZR1, GAD1, GIT1, GIT2, GJA1, GLE1, GM2A, GPX1, GSC, GTF2F1, GTF2F2, GTPBP2, H3C2, H3C4, HAND1, HERC4, HES1, HEY2, HNRNPH1, HOXA2, HSPA1A, HSPA8, HYAL2, IFNAR2, IKBIP, IRAK2, IRF3, ITGA2, ITGA5, JAK3, JARID2, JUNB, KAT2A, KDM6B, KIF21B, KIF2A, KIF5A, KIFC3, KIT, KLF11, KLF15, KPNA1, KRAS, LATS2, LDLR, LEFTY1, LFNG, LIN52, MAGI1, MAP1LC3B, MAP2K3, MAP2K7, MAP3K1, MAP3K6, MAPK7, MAPK9, MAPT, MED4, MEF2A, METTL3, MOS, MSX2, MYB, MYBL2, MYC, NCK1, NCK2, NCOA3, NCOR2, NDC1, NDEL1, NECTIN1, NEFM, NEURL1, NFATC2, NINL, NOP56, NPPB, NRAS, NSMCE2, NUP133, NUP43, NUP50, NUP62, NUP88, NXF1, OIP5, OTX2, PABPN1, PAK4, PARP1, PAX3, PDE5A, PDGFRA, PHC1, PHYH, PIM1, PIP4K2A, PIP4K2B, PLCB3, PMEPA1, POLE, POLR1D, POLR2A, PPP1CC, PPP1R12A, PPP2CB, PPP2R1A, PPP2R5B, PRDX1, PRKAB1, PRKAB2, PRKACA, PRKAR1B, PRLR, PSMD2, RAB8A, RAC1, RAD23A, RAF1, RANGAP1, RCC1, RFNG, RIPK1, RPA3, RPL17, RPL18A, RPL37, RPL38, RPLP2, RPRM, RPS11, RPS14, RPS15, RPS18, RPS19, RPS29, RPS3A, RPS5, RPS6KA1, RPS6KA2, RPS6KA3, RPS6KA5, RRAGA, RXRA, SAMM50, SC5D, SEC13, SEC61A1, SEMA6B, SF3B1, SFN, SGO1, SGO2, SH3GL2, SKP2, SMAD2, SMAD3, SNRPD3, SOS1, SOX17, SP1, SPHK1, SPTAN1, SRGAP1, SRRM1, STMN1, TBC1D17, TBCD, TBP, TGFB2, TK1, TLE1, TMPO, TOMM6, TPR, TRIM28, TUBA3C, TUBA4A, TUBB3, UBA52, UBB, UBC, UBE4B, UBTD1, UPF1, VEGFC, VIM, VPS37B, VPS37C, WASF2, WNT1, WNT11, WNT4, WWOX, YWHAG, YWHAH, YWHAQ, ZFP36, ZNF12, ZNF143

Column: 427_2023_709_MOESM4_ESM.xlsx-KLF4_Targets_Enrichment-Unnamed_17
Caption: goal, we first performed enrichment analyses on the lists of the known targets of **4**  Supplemental data file 4. GO analyses of TFs KLF4, MITF, NR3C1, and SOX2. (XLSX 2673 kb)
Genes (283): ACTN1, ACTR3, AKAP12, AKT1S1, AMH, AP2M1, APAF1, ARHGDIA, ARMC5, ATG13, ATG14, ATG5, ATP1B1, BAG1, BAG4, BAK1, BCL2L11, BDNF, BIRC5, BLVRB, BMF, BRD1, CALM1, CAPN1, CAPN2, CASP6, CBX4, CCNA2, CCND1, CCNE1, CCNE2, CCT4, CCT7, CDC27, CDC42, CDK1, CDK2, CDK5RAP2, CDKN2C, CENPP, CEP78, CHEK1, CHRNB4, CLDN3, CNOT2, COG1, COL4A1, COL4A2, COL4A6, COL6A1, CPSF3, CSNK1G2, CSNK2A1, CSNK2A2, CTNNA1, CTNNB1, DLL4, DMC1, DNMT3A, DNMT3L, DSE, DSN1, DVL2, DYNLL1, E2F1, E2F4, E2F5, E2F7, ECH1, EEF1B2, EFNB3, EGR1, EIF3I, EIF3J, EIF5B, EOMES, EPHA4, EPHB3, EPS15, ERBB2, ESX1, FCHO2, FGF3, FKBP4, FNBP1, FOS, FOXH1, FRAT1, FRAT2, FYN, FZD1, GAD2, GBX2, GIT1, GIT2, GTF2F1, GTF2F2, H2AC6, H3C6, HNRNPC, HSP90AA1, HSPA9, IER2, IFNAR2, IL4R, ING2, IRAK3, JAK2, JUN, JUNB, JUND, JUP, KAT2B, KIF2A, KIRREL2, KNTC1, KRAS, LAMB1, LDLRAP1, LEFTY1, LIN52, MAP1LC3B, MAP2K3, MAP2K7, MAPK7, MAPT, MED1, MEF2A, MSX1, MTA2, MVD, MYB, MYBL2, MYC, NCBP2, NCK1, NCK2, NCOA3, NCOR1, NDC1, NFATC2, NKX2-5, NPY, NRAS, NSMCE2, NUP133, NUP43, NUP50, NUP62, NUP88, PAK4, PARP1, PAX3, PAX6, PCK2, PDGFRA, PDK1, PER2, PFN1, PIM1, PIP4K2A, PIP4K2B, PIP5K1C, PLEKHG3, PLK3, POLR2E, POLR3F, POU3F2, PPP2CB, PPP2R1A, PPP2R5B, PRKAB1, PRKACA, PRKAR1B, PRPF3, PRPF4, PSMD2, PTK2B, RAB5A, RAC1, RAC3, RACGAP1, RAD23B, RAF1, RALGDS, RAN, RANBP2, RB1CC1, RBBP8, RBPJ, RFC1, RFC4, RHOG, RIOK1, RNF125, RPA1, RPL18A, RPL37, RPL38, RPLP2, RPS11, RPS14, RPS15, RPS18, RPS19, RPS3A, RPS6KA1, RPS6KA2, RPS6KA3, RPS6KA5, RPS9, RPSA, RRAGA, RRM1, RUNX1, SALL4, SBF1, SDCBP, SEC13, SESN3, SH2B3, SH3GL1, SH3GL2, SIRT1, SIVA1, SKP2, SLC16A9, SLC25A5, SLC38A9, SLIT2, SLK, SMAD2, SMAD3, SMNDC1, SOCS3, SOS1, SP1, SPHK1, SPRY1, SPRY2, SPTAN1, SRGAP2, SRRM1, STARD4, STMN1, STRAP, TBC1D15, TBK1, TBL1X, TBP, TERF1, TGFB1, TGFB2, TGIF1, TLE1, TMPO, TMSB4X, TOMM70, TP53, TPM4, TPR, TRIM26, TUBA3C, TUBB, TUBB3, TUBB4B, UBA52, UBB, UBC, USP2, VEGFC, VIM, VPS37A, VPS37C, WASF2, WNT1, XPO1, YOD1, YWHAG, YWHAH, YWHAZ, ZFP42, ZYG11B

Column: 427_2023_709_MOESM4_ESM.xlsx-KLF4_Targets_Enrichment-Unnamed_18
Caption: goal, we first performed enrichment analyses on the lists of the known targets of **4**  Supplemental data file 4. GO analyses of TFs KLF4, MITF, NR3C1, and SOX2. (XLSX 2673 kb)
Genes (284): ABL1, ACTN1, ACTR2, ACTR3, ADAM17, ANAPC7, AP2M1, AP2S1, APAF1, APOE, ARHGDIA, ARHGEF10, ARHGEF4, ARNT, ATG101, ATG13, ATG5, BAD, BAIAP2L1, BAK1, BCR, CAD, CALM1, CAPNS1, CASP9, CBX2, CCNA2, CCNB1, CCND1, CCND2, CCNE2, CDC16, CDC27, CDK2, CDK5RAP2, CDKN2A, CEP78, CHEK1, CHP1, CHST11, CKAP4, COL2A1, COL4A1, COL4A2, COL5A1, CPT1A, CREB3, CSNK2A2, CTNNA1, CYP1B1, DDX39A, DGKZ, DKK1, DNMT3A, DPYSL4, DTX4, DVL2, DYNLL1, E2F1, E2F4, E2F5, EEF2K, EFNB3, EIF2S2, EIF3J, EIF4H, EIF5B, EN1, EPS15, ESCO2, FADS1, FBXW2, FCGR1A, FKBP4, FNBP1, FOS, FOXH1, FOXL2, FYN, FZD2, FZR1, GAD1, GDF15, GIT1, GIT2, GJA1, GNA11, GPX1, GRPEL2, GTF2F1, H1-1, H2AC4, H2AC7, H2BC3, H3C3, H4C12, HES1, HIPK2, HNRNPA1, HNRNPUL1, HOXA2, HSP90AA1, HSPA1B, INCENP, IRAK2, JAK2, JUN, JUND, JUP, KCNH8, KIF16B, KIF2A, KIF2C, KIT, KPNA1, KRAS, LAMTOR2, LIG1, LMX1B, MAP2K3, MAP2K7, MAP3K4, MAP4K2, MAPK6, MAPK7, MCL1, MEF2D, METTL3, MGA, MGMT, MPZ, MSH5, MTHFD1, MTX1, MYC, NCK1, NCK2, NCOR1, NDC1, NEK2, NEURL1B, NFATC1, NFRKB, NFYB, NGFR, NKX2-5, NRAS, NUF2, NUP133, NUP43, NUP62, NUP88, OFD1, OLIG1, PAK4, PAK6, PARP2, PAX6, PCF11, PDGFC, PFN1, PHLDA2, PHOX2B, PIP4K2B, PIPOX, PITX2, PLEC, PLEKHG3, PMEPA1, POLE, POLR1A, POLR2D, POLR3G, POU2F1, PPP1CA, PPP1CB, PPP1R12A, PPP2CB, PPP2R1A, PPP2R5B, PRDM16, PRKAB1, PRKAB2, PRKACA, PRKAR1A, PRPF4, PSMD2, PTK2B, RAB8A, RAC1, RAC3, RAD23A, RAD9A, RAF1, RALGDS, RAN, RANBP2, RANGAP1, RB1CC1, RBBP4, RCC1, RFC1, RHOG, RICTOR, RIGI, RIOK2, RIPK1, RMI1, RPL21, RPL37, RPL38, RPLP2, RPS11, RPS14, RPS18, RPS19, RPS6KA1, RPS6KA5, RPS9, RPSA, RXRA, SALL4, SCO1, SDHB, SDHC, SEMA6A, SEMA6B, SERPINB6, SFN, SGO1, SH3GL2, SH3GLB1, SIVA1, SIX2, SKP2, SLC25A4, SLIT2, SMAD2, SMAD3, SNAI1, SNRPN, SOS1, SOX9, SPTAN1, SPTBN1, SRRM1, SRSF10, ST6GAL1, STMN1, SUMO2, TBC1D7, TBK1, TBL1X, TEAD2, TGFB1, TGFB2, TGIF2, TMSB10, TP53, TPR, TRIM24, TRIM27, TRIM28, TUBB, TUBB3, TXNIP, UBA52, UBB, UBC, UPF1, VIM, VPS37A, VPS37B, WASF2, WDR91, WNT11, WNT3, XPO1, XRN2, YES1, YWHAG, YWHAZ, ZFP36, ZSCAN10

Column: 427_2023_709_MOESM4_ESM.xlsx-KLF4_Targets_Enrichment-Unnamed_19
Caption: goal, we first performed enrichment analyses on the lists of the known targets of **4**  Supplemental data file 4. GO analyses of TFs KLF4, MITF, NR3C1, and SOX2. (XLSX 2673 kb)
Genes (279): ACTR2, AEN, AHRR, AKT1S1, AP2M1, AP2S1, APAF1, ARHGDIA, ARHGEF10, ARID1A, ATF4, ATG14, ATG7, ATP6V1B2, BAG1, BAK1, BARD1, BCAR1, CAPN2, CASP9, CBL, CCNB1, CCND1, CCNE1, CCNE2, CCT4, CCT7, CD2BP2, CDC27, CDK1, CDK2, CDKN2A, CENPQ, CENPU, CERS4, CHCHD10, CHP1, CLDN14, COL5A1, COL6A2, CPT1C, CREB3, CSK, CSNK1A1, CSNK2A1, CSNK2A2, CYP1B1, DBF4, DDB1, DDOST, DKK1, DPPA3, DPYSL4, DPYSL5, DVL2, DYNC1H1, DYNLL1, E2F1, E2F4, E2F5, EARS2, EIF2A, EIF2S1, EIF2S2, EIF3E, EIF5B, EMP1, EPHA4, ESCO2, ETF1, FBXO5, FGFR3, FKBP5, FNBP1, FOS, FOXH1, FOXL2, FYN, FZD1, FZD5, GABARAPL2, GAMT, GATAD2A, GDNF, GNA11, GNG12, GTF2F1, GTF2F2, H2AX, H4C1, HADHA, HEY2, HLA-G, HNF1B, HNRNPA1, HNRNPH1, HNRNPL, HNRNPUL1, HSP90AA1, HSPA1B, HSPA8, ICMT, IFNAR2, IGF2, INCENP, ITGA3, JAK2, JUN, JUNB, KAT2A, KAT2B, KAT6A, KAT7, KCNH8, KIF2A, KIF5A, KIFC1, KLF10, KNTC1, KPNA1, LAMTOR1, LIMK1, MAP2K3, MAP2K7, MAP3K4, MEF2A, MSH6, MTERF3, MYB, MYC, NANOG, NCAPD2, NCBP2, NCK1, NCK2, NCOR2, NDC1, NDEL1, NEFL, NEK2, NFATC4, NFYC, NINJ1, NKX6-1, NLRP3, NUF2, NUP133, NUP43, NUP62, NUP88, OFD1, OLIG2, ORAI1, PARD3, PCK2, PDGFC, PDGFRA, PER2, PFN1, PGM2, PHYH, PIP4K2A, PITX2, PLEKHG4, PMAIP1, PMEPA1, POLA2, POLE, POLR2I, POLR3H, POU5F1, PPARA, PPP2CA, PPP2R1A, PPP2R3C, PRKAB1, PRKAB2, PRKACA, PRKAR1A, PRKG2, PSMD2, PSME4, PTGES3, PTK2B, PTPN6, RAB8A, RAC1, RAD23B, RAF1, RAN, RANBP2, RANGAP1, RB1CC1, RBBP8, RBM14, RCC1, RGMA, RHOF, RHOG, RICTOR, RPL15, RPL18A, RPL37, RPL38, RPLP2, RPP38, RPS11, RPS18, RPS19, RPS6KA1, RPS6KA2, RPS6KA5, RPS8, RPS9, RRAGA, RRM1, SALL4, SCO1, SCRIB, SEC13, SH3GL2, SKP2, SLC25A5, SLIT2, SLK, SMAD2, SMAD3, SNRPD3, SOX9, SPTAN1, SSB, SSTR1, STK11IP, TACC3, TBC1D15, TBK1, TBL1X, TBL1XR1, TBP, TBX2, TBX20, TGFB1, TGFB2, TGIF1, TGIF2, THAP7, TIAM1, TIGAR, TIMM21, TJP2, TLE4, TMPO, TOMM7, TP53, TP73, TPPP, TPR, TRAF6, TUBA4A, TUBB, TXNRD1, UBA52, UBB, UBC, UCHL5, ULK1, UNC5A, VPS37B, WASF2, WNT1, WNT4, XPO1, YES1, YKT6, YWHAG, YWHAH, YWHAQ, YWHAZ, ZC3H12A

Column: 427_2023_709_MOESM4_ESM.xlsx-KLF4_Targets_Enrichment-Unnamed_20
Caption: goal, we first performed enrichment analyses on the lists of the known targets of **4**  Supplemental data file 4. GO analyses of TFs KLF4, MITF, NR3C1, and SOX2. (XLSX 2673 kb)
Genes (283): ACO2, ACOT9, ACTN1, ACTN3, ACTR2, ACTR3, ADAM17, AEBP2, AGFG1, AKT1S1, AMH, AP1M1, AP2M1, AP2S1, APAF1, ARPC4, ATG13, ATG14, ATG7, ATXN2L, BCR, BCS1L, BMF, BORA, CA13, CAD, CAMK2B, CAPN1, CARM1, CBX3, CBX4, CBX5, CCNA2, CCNE2, CCT6A, CDC27, CDC42BPB, CDK1, CDK5RAP2, CDKN2A, CDT1, CERS5, CHEK1, CKAP4, CLDN4, COL2A1, COL4A1, COL4A6, COX14, CREB3, CRIPTO, CSNK1A1, CSNK2A2, CTNNB1, DLL1, DNAJC1, DNMT3A, DPYSL2, DUSP6, DVL2, DYNC1H1, E2F1, E2F4, E2F5, EIF2S1, EIF3E, EIF4B, ELOB, EMX2, ERBB2, EZR, FADS1, FBXO5, FDFT1, FKBP1A, FOS, FYN, GAMT, GIT1, GTF2F2, H1-1, H1-5, H2AC6, H3C4, H4C16, HES1, HEY2, HNRNPH1, HSP90AA1, HSPA1A, HSPA8, HSPA9, HSPE1, IKBIP, INCENP, IRF1, ITGA8, JAK3, JUN, JUNB, KAT6A, KCTD15, KDELR3, KIF20A, KIF2A, KIF2C, KIFC1, KIT, KNTC1, KRAS, LAMB2, LIN52, LONP2, LRAT, MALL, MAP2K3, MAP2K7, MAP3K4, MAP4K2, MAP4K3, MAPK7, MAPKAPK3, MCM2, MEF2A, MMP15, MORF4L1, MOV10, MPZ, MSH2, MSH6, MYC, NCAM1, NCBP2, NCK1, NCOR1, NDC1, NFATC1, NFATC3, NFATC4, NFRKB, NPM1, NTF3, NUF2, NUP133, NUP43, NUP50, NUP62, NUP88, OFD1, OIP5, OPTN, ORAI1, PAK4, PAX3, PCDH8, PDGFC, PDGFRA, PELP1, PGLS, PIP4K2A, PIP4K2B, PLEKHG2, PLEKHG4, PMAIP1, PML, POLA2, POLR1A, POLR2D, POLR2E, POU3F2, PPIL1, PPM1A, PPP2CB, PPP2R1A, PPP2R5B, PRKAB1, PRKAB2, PRKACA, PRKAR1B, PRKCI, PRKG2, PROX1, PRPF3, PRPF4, RAC1, RAN, RANGAP1, RAPGEF1, RBBP8, RBFOX2, RBMX, RDX, REST, RHOG, RIOK1, RPL15, RPL18, RPL18A, RPL21, RPL23, RPL37, RPL38, RPLP2, RPS11, RPS19, RPS20, RPS25, RPS6KA1, RPS6KA2, RPS8, RPS9, RRAGA, SAP18, SARNP, SCRIB, SEC13, SEMA6A, SERPINB5, SGK1, SH3GL1, SH3GL2, SHC3, SHOC2, SIAH1, SIRT1, SIX3, SKP2, SLC25A4, SLC39A4, SLK, SMAD2, SMAD3, SMARCD1, SOS1, SOX17, SOX9, SPHK1, SRRM1, SRSF3, STARD6, STMN1, STRADA, TACC1, TBCD, TBX2, TGFB1, TGFB2, TIMM21, TK1, TLE2, TLE4, TLE5, TLE6, TMPO, TOP3A, TOPORS, TP53, TPR, TRAF6, TRIB3, TRIM28, TUBA1A, TUBB4B, UBB, UBE4B, UBQLN1, UCHL5, ULK2, UNC5A, UNC5D, UPF1, USP8, VPS37C, WASF2, WEE1, WNT1, WNT3, WNT7B, WRAP53, WSB1, YES1, YWHAH, YWHAQ
